Paper: PMC9886283 (part 214 of 238)
Gene lists read by software from the paper's tables and supplementary files (Rummagene). Names were converted to human gene symbols, whatever the organism studied; row order is not kept.

Column: Table1.XLSX-target_module_dn_symbol-Unnamed_178
Caption: Click here for additional data file
Genes (2480): AAAS AADAC AAK1 AAMDC AARS1 AASDHPPT ABCA6 ABCC1 ABCD1 ABCD2 ABCF1 ABCF3 ABHD10 ABHD14A ABHD17A ABHD4 ABTB2 ACADVL ACAP1 ACBD3 ACO2 ACOT11 ACOT7 ACP1 ACP2 ACSL3 ACTN3 ACTR8 ACVRL1 ADAM11 ADAM30 ADAMDEC1 ADAMTSL2 ADAP2 ADARB1 ADCY3 ADCY6 ADD1 ADGRA2 ADGRB1 ADGRG1 ADH5 ADI1 ADIRF ADK ADM ADO ADRB1 ADRM1 AFG2B AGAP1 AGBL2 AGFG1 AGO2 AGO3 AHI1 AIF1 AIFM1 AK4 AKAP12 AKAP5 AKAP7 AKR1C1 AKR7A2 AKT1 ALAD ALAS1 ALDH18A1 ALDH1A1 ALDH1A3 ALDH3A2 ALDH4A1 ALDH6A1 ALDH8A1 ALDOA ALG3 ALG6 ALG8 ALKBH4 ALOX12 ALOX5 ALOXE3 ALS2CL AMD1 AMFR AMOT AMPD1 AMZ2 ANAPC1 ANAPC13 ANAPC15 ANAPC5 ANG ANGPTL2 ANKH ANKRD1 ANKRD6 ANO2 ANO3 ANP32B ANXA4 ANXA5 ANXA7 AOAH AOPEP AP1B1 AP2M1 AP2S1 AP3B2 AP3M2 AP4S1 AP5S1 APBA3 APBB1 APBB2 APEX1 APH1B APLP1 APMAP APOBEC3G APPBP2 APRT AQP9 ARB2A ARCN1 AREL1 ARF1 ARF4 ARFIP2 ARGLU1 ARHGAP19 ARHGEF15 ARHGEF2 ARHGEF4 ARID4A ARL15 ARL2 ARL4A ARL4C ARL5A ARL6IP1 ARMC7 ARMCX3 ARMCX4 ARPC1A ARPC1B ARPC3 ARPC4 ARPC5 ARPC5L ARPP19 ARSD ART3 ASAH1 ASB13 ASCC1 ASCC3 ASF1B ASIC2 ASS1 ASXL1 ATF1 ATF5 ATMIN ATP11B ATP13A2 ATP1B1 ATP2B3 ATP5F1A ATP5F1D ATP5IF1 ATP5MC3 ATP5MF ATP5PD ATP6V0E1 ATP6V0E2 ATP6V1A ATP6V1D ATP7B ATP9A ATRX ATXN7L3B AUNIP AVL9 AVPR1A AZGP1 B2M B3GAT3 B4GALNT1 B4GALT5 B4GALT7 B4GAT1 BAG2 BAG6 BANF1 BARD1 BARX2 BATF3 BAZ1B BBIP1 BBLN BBS9 BCAR3 BCCIP BCKDK BCL10 BCL11A BCL11B BCL2L14 BCL7C BDH2 BET1 BEX3 BGN BICDL1 BICRAL BID BIN2 BIRC5 BLMH BLVRA BMI1 BMS1 BNC1 BNIP3 BNIP3L BOP1 BRCA2 BRD3 BRD3OS BRD8 BRWD1 BSDC1 BST2 BTBD1 BTBD3 BTBD8 BTK BUB1 BZW1 C10orf88 C10orf95 C11orf24 C12orf43 C14orf132 C19orf53 C1QBP C1orf174 C2CD2 C2CD5 C2orf68 C3orf18 C3orf52 C6orf62 CA10 CA5B CAAP1 CAB39 CACNA1C CACNA2D1 CACNA2D3 CACNB2 CACNG3 CADM4 CALCOCO1 CALCOCO2 CALCRL CALR CALU CAMK1G CAP1 CAPN10 CAPN11 CAPN6 CAPNS1 CAPZB CASP1 CASS4 CAST CAT CAV2 CBFA2T3 CBFB CC2D1A CCDC106 CCDC121 CCDC134 CCDC177 CCDC181 CCDC22 CCDC28A CCDC57 CCDC59 CCDC68 CCDC85B CCDC86 CCL11 CCL4 CCN5 CCNA2 CCNB1 CCNB2 CCNF CCR4 CCT4 CCT5 CCT7 CD151 CD163 CD164 CD1E CD22 CD28 CD320 CD68 CD72 CD86 CD8A CD99 CDC123 CDC14A CDC20 CDC25A CDC25B CDC42EP2 CDC42EP3 CDC45 CDC50A CDC5L CDC6 CDCA3 CDCA4 CDCP1 CDH2 CDH20 CDH9 CDIP1 CDK1 CDK10 CDK2AP1 CDK5RAP3 CDK9 CDKN1A CDKN1B CDON CDR2L CDS1 CEMIP2 CENPC CENPM CENPQ CENPU CEP131 CEP152 CEP170 CEP192 CEP295 CEP43 CEP70 CEP85 CEP97 CERS6 CES2 CETP CFAP20 CFAP410 CFAP46 CFAP74 CFP CHAF1A CHKB CHM CHMP2A CHMP4A CHMP5 CHMP7 CHPT1 CHST1 CHST3 CHSY1 CHUK CIAO3 CIDEA CINP CKAP2 CKAP4 CKAP5 CKLF CKS1B CLCN3 CLCN6 CLDN5 CLEC1A CLEC2B CLIC1 CLIC5 CLINT1 CLIP3 CLK3 CLMN CLP1 CLTC CLTCL1 CMPK1 CNIH1 CNIH3 CNOT7 CNOT9 CNP CNR2 CNTN2 COA3 COASY COG4 COIL COL16A1 COL4A1 COLGALT2 COMMD4 COMP COPA COPB1 COPE COPG1 COPS4 COPS7B COQ2 COQ3 CORO2A COTL1 COX11 COX6A1 COX6B1 COX7A1 COX7A2 COX7B COX8A CPE CPLX2 CPOX CPT1A CPTP CR2 CRABP1 CRABP2 CRB1 CRCP CREB1 CREG1 CRHR1 CRISP2 CRISPLD2 CRK CRLF3 CRMP1 CRTAP CRY1 CRY2 CRYZ CSDE1 CSE1L CSK CSNK1E CSNK1G2 CSPG5 CSPP1 CSRP1 CSTF1 CSTF2 CTDSPL CTNND1 CTPS1 CTSA CTSC CTSL CUEDC1 CUL2 CUL9 CUTC CX3CL1 CXCL10 CXCL5 CXCL6 CXCR3 CYB5R3 CYBA CYC1 CYFIP1 CYP20A1 CYP2C9 CYTH4 CYTIP DAGLA DAP DAP3 DBF4B DBI DCAF1 DCAF10 DCAF17 DCAF8 DCLRE1A DCPS DCTN3 DCTN4 DCXR DDB1 DDO DDOST DDT DDX10 DDX18 DDX24 DDX27 DDX39A DDX3Y DDX46 DDX47 DDX49 DDX5 DEAF1 DEF6 DEK DELE1 DENND1B DENND3 DENND6B DEPP1 DERA DET1 DEXI DGKA DGKG DHCR24 DHCR7 DHDDS DHODH DHRS3 DHX15 DHX34 DIDO1 DIMT1 DIO3 DIPK1A DIPK2B DKC1 DKK1 DLD DLG4 DLGAP1 DLK1 DMAC2 DNAH17 DNAI2 DNAI7 DNAJA1 DNAJA3 DNAJB4 DNAJC11 DNAJC28 DNAJC4 DNAJC8 DNAJC9 DNAL4 DOCK4 DOCK5 DOCK9 DOK5 DOLK DOLPP1 DPF2 DPYD DPYSL2 DRAP1 DRC11 DRG2 DROSHA DUS4L DUSP11 DUSP12 DUSP3 DUSP6 DUT DYNC1H1 DYNC1I2 DYNC2H1 DYNLL1 DYNLT3 E2F1 E2F4 EBNA1BP2 EBP ECHDC1 ECHDC2 ECHS1 ECI1 ECI2 EDA EDEM3 EDF1 EED EEF1A1 EEF1D EEIG1 EFEMP1 EFEMP2 EFHD1 EFNB1 EFNB3 EGFL7 EGFR EHBP1 EHD1 EHMT1 EIF1 EIF1B EIF2B2 EIF2S1 EIF2S2 EIF3F EIF3I EIF3J EIF3L EIF4A1 EIF4A3 EIF4B EIF4EBP1 ELAC2 ELAVL3 ELF2 ELK4 ELL ELP4 ELP5 EMC6 EMC7 EMSY ENDOG ENDOU ENO1 ENPP4 ENTPD4 ENTPD6 ENTPD7 ENTREP2 EPB41L2 EPB41L4A EPB41L5 EPHA2 EPN2 EPN3 EPRS1 EPS8 ERCC3 ERCC5 ERICH1 ERLIN1 ERN1 ERO1A ERP44 ESM1 ETFB ETNK1 ETV3 ETV5 EWSR1 EXD2 EXO1 EXOC7 EXOSC2 EXOSC4 EXOSC8 EXOSC9 EXPH5 EXTL1 EZH2 FA2H FABP5 FABP6 FAF1 FAM111A FAM114A2 FAM124B FAM162A FAM163A FAM193A FAM216A FAM222B FAM53B FANCG FANCI FASTKD3 FASTKD4 FAT2 FBL FBN1 FBP1 FBXL18 FBXL7 FBXO2 FBXO22 FBXO7 FBXW11 FBXW4 FCGR2B FDPS FEZF2 FFAR3 FGF2 FGFR2 FHL2 FHL5 FHOD3 FIG4 FIRRM FIS1 FKBP11 FKBP1A FKBP4 FKTN FLCN FLNA FLNB FLRT1 FLT1 FLVCR2 FMOD FNBP1 FNDC3A FOLR3 FOSB FOSL1 FOXC2 FOXF2 FOXJ1 FOXM1 FOXN1 FPR3 FRMD4B FRY FTL FUBP1 FUT1 FUT9 FXR2 FXYD3 FXYD6 GAA GABARAPL1 GABPB1 GABRB1 GABRD GABRE GALC GALE GALNS GALNT1 GALNT11 GALNT6 GALT GAPVD1 GAS2 GATD3 GCKR GCLM GDF15 GDPD5 GEMIN4 GET1 GFAP GFPT1 GGPS1 GHITM GIMAP4 GIMAP6 GINS1 GINS3 GIPC1 GIT1 GIT2 GJA4 GJB1 GJC1 GJC2 GK3 GLB1 GLO1 GLRX GLRX3 GLS GLT8D1 GLTP GLYR1 GM2A GMCL1 GMDS GMEB1 GMIP GMNN GMPPA GMPR2 GNAS GNB1 GNB2 GNG11 GNG12 GNG13 GNG5 GNL2 GNL3 GNPDA1 GNRH1 GOLGA1 GOLGA3 GOLGA8A GOLT1B GON4L GOSR1 GOSR2 GPATCH2L GPC3 GPD1 GPR137 GPR137B GPR161 GPR162 GPR183 GPR37L1 GPR39 GPR63 GPRC5A GPRC5B GPT GPX1 GRAMD1B GRAMD1C GRAMD4 GRAP GRB14 GRB7 GREB1 GRIA1 GRIA2 GRIK4 GRIK5 GRIN1 GRINA GRK3 GRM3 GRWD1 GSE1 GSK3B GSR GSS GSTZ1 GTF2E2 GTF3C4 GTPBP8 GTSE1 GYG1 GYS1 H2AC6 H2BC9 HACD3 HACL2 HADHA HAPLN2 HAS2 HAUS4 HCFC2 HCN2 HDAC2 HDAC7 HDDC2 HDGF HEATR3 HECA HELZ HERC2 HERC3 HGH1 HIBCH HIC1 HIF1A HIF3A HIGD2A HIPK1 HIVEP2 HJURP HLA-B HLCS HLTF HMBS HMCES HMGCR HMGCS1 HMGN1 HMGN2 HMGN5 HMMR HMOX1 HNRNPA1 HNRNPC HNRNPD HNRNPDL HNRNPF HNRNPK HNRNPR HNRNPUL1 HOXA11 HOXA2 HOXB5 HOXC4 HPF1 HRAS HS1BP3 HS3ST2 HSD17B10 HSD17B11 HSD17B4 HSD17B7 HSDL2 HSPA2 HSPA5 HSPA6 HSPA8 HSPA9 HSPB3 HSPD1 HSPE1 HSPH1 HTR2A HUS1 HYAL2 HYAL4 IARS1 IARS2 ICAM3 ICAM5 ICMT ICOSLG IDH3A IDI1 IFFO1 IFITM3 IFNAR1 IFRD2 IFT140 IFT25 IGFBP4 IGSF9B IK IKZF3 IL10 IL10RA IL17B IL1RAPL1 IL21R IL23A IL2RG IL36R IL36RN IL3RA IL4R ILF2 ILF3 ILK IMPA2 IMPDH1 IMPDH2 INA INHBA INO80B INPP5E INPP5K INSL3 INTS5 INTS7 INTS8 INTS9 IPO13 IPO5 IPO7 IQSEC2 IRF7 ITGA2 ITGA5 ITGAV ITGB1BP1 ITK ITPA ITPK1 ITPR2 JADE2 JAK3 JAM2 JAM3 JCAD JMJD6 JPH2 JPT1 JTB KALRN KARS1 KAT2A KAT8 KCNA1 KCNAB3 KCNB1 KCND3 KCNE4 KCNIP1 KCNJ10 KCNJ6 KCNK15 KCNK3 KCNMB2 KCTD13 KCTD17 KCTD5 KDM2A KDM4C KDM6A KDM8 KDR KDSR KHDC4 KHK KHNYN KIDINS220 KIF14 KIF17 KIF18A KIF1B KIF1C KIF20A KIF2C KIF4A KIFBP KIRREL1 KITLG KL KLC2 KLF13 KLF2 KLHDC4 KLHL12 KLHL23 KLHL24 KLK11 KLKB1 KMT2B KPNB1 KRCC1 KREMEN2 KRT23 KTN1 KYAT1 KYAT3 LAGE3 LAMB1 LAMP2 LAMP3 LAMTOR2 LAMTOR3 LANCL1 LARS2 LASP1 LATS1 LAX1 LBP LBR LCK LCOR LDB2 LEPROTL1 LGALS9 LGR5 LHCGR LHFPL2 LIF LIG1 LILRA3 LILRB2 LIMS1 LIN37 LITAF LMAN1 LMBRD1 LMNB1 LMO3 LMOD1 LMTK2 LNPEP LOXL2 LPAR1 LPAR2 LPCAT4 LPGAT1 LPIN1 LPP LRBA LRCH4 LRFN3 LRP10 LRP12 LRP6 LRPAP1 LRPPRC LRRC17 LRRC36 LRRC41 LRRC59 LRRC8B LRRC8E LRRTM4 LSM3 LSM4 LSM8 LST1 LTBP2 LUM LY6G6C LY75 LYVE1 LZTFL1 LZTR1 MACF1 MACROD1 MAD2L1 MAG MAGED1 MAGED2 MAGI2 MAK16 MALT1 MAN1A1 MAP2K2 MAP2K3 MAP2K4 MAP3K7 MAP3K9 MAP4K1 MAP4K3 MAP4K4 MAPK1 MAPK13 MAPK1IP1L MAPK3 MAPK7 MAPK8IP2 MAPKAPK2 MAPKBP1 MAPRE2 MAPRE3 MARCKSL1 MAST1 MAST2 MAST3 MATR3 MAZ MBNL1 MBNL2 MBOAT7 MCM2 MCM5 MCM6 MCM7 MCMBP MCPH1 MCTP2 MDH2 MED1 MED16 MED7 MEOX1 MEOX2 MEPCE MEST METAP1 METTL13 METTL16 METTL17 METTL8 MFAP5 MFF MFSD1 MGA MGAT1 MGAT2 MGAT3 MGST2 MICU1 MID2 MIF MIIP MINDY1 MIS12 MIS18A MKI67 MKRN2 MLEC MLH1 MLST8 MMP27 MMS19 MMUT MN1 MNMIP1 MNT MOB3B MOCS1 MOSPD3 MOXD1 MPC1 MPHOSPH6 MPRIP MPZL1 MRPL11 MRPL12 MRPL16 MRPL17 MRPL19 MRPL2 MRPL33 MRPL39 MRPL4 MRPL40 MRPL49 MRPL58 MRPS12 MRPS15 MRPS16 MRPS27 MRPS30 MRPS33 MRPS34 MRPS35 MRPS7 MRS2 MRTFB MRTO4 MS4A2 MSANTD2 MSH3 MSL2 MSMO1 MSRB2 MT1F MT3 MTA1 MTCH2 MTDH MTERF3 MTHFD1 MTHFD2 MTIF2 MTMR11 MTMR4 MTPAP MTRF1 MTSS2 MTUS2 MVD MVK MYBL1 MYBL2 MYBPC3 MYC MYCBP MYLIP MYO10 MYO19 MYO1E MYOM2 MYRF MZB1 N4BP2L1 N4BP2L2 NAAA NAB2 NAGLU NAPA NAT1 NAXD NBEA NBN NCAPD2 NCAPG NCAPG2 NCAPH NCK2 NCOA4 NDC1 NDC80 NDRG3 NDUFA1 NDUFA6 NDUFA8 NDUFB1 NDUFB11 NDUFB6 NDUFB7 NDUFS6 NDUFS8 NECTIN1 NEK2 NEK3 NEK7 NELFCD NENF NET1 NEU1 NEU3 NEUROD2 NEUROD6 NFIB NFKB1 NFKBIL1 NFX1 NGDN NGF NHEJ1 NHERF1 NHLH1 NHP2 NID1 NIN NIPBL NIPSNAP1 NIPSNAP3B NISCH NIT1 NIT2 NKAIN1 NMB NME3 NME4 NMI NMT1 NMU NNT NOAZFP NOL11 NOL12 NOP56 NOSIP NPAS3 NPC2 NPEPL1 NPIPA1 NPR2 NPTN NPTX2 NPY NPY1R NR2F2 NR2F6 NR6A1 NRDC NRIP1 NRN1 NRXN2 NSL1 NT5DC3 NT5E NUCB1 NUCKS1 NUDCD3 NUDT15 NUDT3 NUP107 NUP133 NUP188 NUP205 NUP37 NUP43 NUP62 NUP85 NUP88 NUP93 NVL NXF3 NXPE3 NXPH3 NXT1 OAZ2 ODR4 OGFOD3 OIP5 OLFM1 OPCML OPLAH OPN3 OR10H3 OR12D3 ORAI2 ORC2 ORC5 ORC6 ORMDL2 OSBPL3 OSBPL9 OSGEPL1 OSR2 OTUB1 OXLD1 P2RY10 P2RY14 P3H1 P3H3 PA2G4 PAAF1 PABPC1 PACRG PAFAH1B3 PAICS PAK4 PAK5 PALB2 PAM16 PANX1 PARG PARK7 PARL PARN PARP1 PARP11 PARP2 PARP4 PARP6 PARVB PATZ1 PAX3 PBXIP1 PCBD1 PCBP2 PCBP4 PCCB PCDH12 PCDH8 PCDHB3 PCID2 PCIF1 PCK1 PCLAF PCMT1 PCNA PCNX1 PCNX2 PCSK5 PCYOX1L PDCD1LG2 PDCD5 PDGFA PDGFB PDHA1 PDIA3 PDIA5 PDK3 PDLIM3 PDLIM7 PDPN PDXDC1 PDYN PDZD7 PDZD8 PDZRN3 PEA15 PEG10 PELI1 PELP1 PEPD PER2 PEX12 PEX19 PEX5L PEX6 PFDN1 PFDN2 PFKFB1 PFN1 PGAM1 PGAP1 PGAP6 PGGHG PGM1 PGPEP1 PGRMC1 PHACTR2 PHB1 PHB2 PHF10 PHF24 PHF8 PHGDH PHKA2 PHKG1 PHLDA2 PI4K2A PI4KA PIAS4 PICALM PID1 PIDD1 PIGB PIGF PIGH PIGK PIGP PIGR PIGT PIK3C2G PIK3CA PIK3CB PIK3R4 PIK3R5 PIM1 PIN1 PIP4K2B PIP5K1C PIR PITPNB PITRM1 PJA1 PKD1 PKM PKP1 PLA1A PLA2G12A PLA2G3 PLA2G4A PLA2G4C PLA2G5 PLA2R1 PLAU PLCG1 PLCH2 PLCL2 PLD2 PLD3 PLEK PLEKHA1 PLEKHA2 PLEKHA5 PLEKHG3 PLEKHH3 PLEKHM1 PLEKHO1 PLGRKT PLIN3 PLK1 PLK2 PLOD3 PLPPR4 PLS1 PLVAP PLXNA1 PLXNB1 PMM2 PMP2 PNKP PNMA1 PNO1 PNOC PNP PNPO POFUT1 POLA2 POLR2D POLR2G POLR2I POLR2K POP4 POP5 POP7 POU3F3 PPA2 PPARA PPAT PPDPF PPFIA2 PPIA PPIF PPIH PPIP5K2 PPM1E PPP1CA PPP1R16B PPP1R1A PPP1R37 PPP1R8 PPP1R9A PPP2R1A PPP2R2A PPP2R3C PPP2R5A PPP2R5E PPP3CA PPP3CC PRAF2 PRAMEF10 PRC1 PRDM1 PRDX1 PRDX3 PRELID3A PRIM1 PRKACA PRKAG2 PRKAR2A PRKAR2B PRKCG PRKCSH PRKD2 PRKG1 PRKN PRKX PRMT1 PRMT3 PRMT5 PRMT7 PROCR PRPF18 PRPF39 PRSS12 PRSS3 PRUNE1 PRUNE2 PRX PSAT1 PSD3 PSD4 PSIP1 PSMA1 PSMA3 PSMA4 PSMB1 PSMB2 PSMB4 PSMB5 PSMB6 PSMB7 PSMB8 PSMC3IP PSMC4 PSMD1 PSMD10 PSMD4 PSMD7 PSMD8 PSMD9 PSME1 PSME3 PSMF1 PSMG1 PSMG2 PSPH PSRC1 PTCD3 PTGER3 PTGES PTK2 PTK2B PTMA PTMS PTPN11 PTPN12 PTPN21 PTPN3 PTPN9 PTPRC PTPRF PTPRK PTPRN2 PTPRO PTTG1 PTTG1IP PUF60 PUM2 PUM3 PURA PWP1 PXDN PXMP2 PYCR1 PYGO1 R3HDM2 RAB11A RAB11B RAB11FIP2 RAB36 RAB4A RAB5C RAB8B RABEP2 RABEPK RABGGTB RAD1 RAD23B RAD51B RAD54L RAD9A RADX RAE1 RAF1 RAI14 RALGDS RALGPS1 RAN RANBP1 RAPGEF4 RAPGEF5 RARB RARG RARS1 RASSF1 RASSF8 RB1 RBBP5 RBBP7 RBM14 RBM15 RBM26 RBM38 RBM4B RBMS2 RBMX RBPMS RCBTB2 RCC1 RCC1L RCHY1 RCN1 RDH11 RDX REC8 REEP4 REL REPIN1 RER1 RERGL RETREG3 REV3L REXO2 RFC2 RFC3 RFNG RFTN1 RFX2 RFX5 RFX7 RFXAP RGCC RGP1 RGS12 RGS16 RGS19 RGS4 RGS9 RHBDL1 RHEB RHOG RIC3 RIF1 RLF RLIG1 RMC1 RND2 RNF10 RNF122 RNF167 RNF216 RNF4 RNFT2 RNGTT RNPEP RNPS1 RO60 ROBO1 ROM1 RPA1 RPA3 RPA4 RPF1 RPH3AL RPIA RPL11 RPL13A RPL15 RPL18 RPL22 RPL23A RPL24 RPL27 RPL27A RPL28 RPL29 RPL30 RPL31 RPL32 RPL35A RPL36 RPL36AL RPL37A RPL41 RPL7A RPLP0 RPLP1 RPN1 RPN2 RPP30 RPP40 RPRM RPS12 RPS13 RPS14 RPS16 RPS2 RPS21 RPS23 RPS24 RPS25 RPS27A RPS3 RPS4Y1 RPS5 RPS6KA1 RPS7 RPS9 RPUSD2 RRAD RRAGA RRAGB RRAGD RRM1 RRM2 RRP1 RRP1B RRP7A RSAD1 RSBN1 RSU1 RTN3 RTRAF RUNX2 RUSC2 RUVBL1 RUVBL2 RWDD1 RXYLT1 S100A11 S100A6 S100B SACK1E SACM1L SACS SAE1 SALL2 SAMD4A SAMD4B SAMM50 SAMSN1 SAP130 SAP30 SAR1A SAT1 SBSPON SC5D SCAMP2 SCAMP5 SCAP SCARB1 SCGB1D2 SCLY SCMH1 SCN7A SCNN1A SCNN1B SCO2 SCP2 SCRG1 SCRN3 SCYL2 SDC3 SDCBP SDF4 SDR39U1 SEC11A SEC13 SEC14L1 SEC23A SEC24D SEC61A1 SECISBP2L SECTM1 SEH1L SELE SELENOP SELL SEMA3F SEMA4A SEMA4C SEMA4D SEMA4G SENP3 SERPINB13 SETBP1 SETD2 SETD5 SEZ6L SF1 SF3A3 SF3B2 SF3B5 SFPQ SGF29 SGK1 SGPL1 SH2D2A SH3GLB1 SH3PXD2A SHCBP1 SHISAL1 SHOC2 SIGIRR SIGLEC8 SIGLEC9 SIK3 SIRT1 SIRT4 SIRT5 SIT1 SIX1 SIX2 SKIC2 SKIC3 SKP1 SKP2 SLA SLC11A1 SLC11A2 SLC12A5 SLC12A7 SLC14A2 SLC15A1 SLC16A10 SLC19A2 SLC1A3 SLC22A3 SLC24A2 SLC25A11 SLC25A12 SLC25A13 SLC25A3 SLC25A38 SLC25A4 SLC25A6 SLC26A4 SLC27A3 SLC2A1 SLC2A10 SLC2A4RG SLC2A6 SLC2A8 SLC31A1 SLC34A2 SLC35A1 SLC35B1 SLC35F2 SLC35F6 SLC38A1 SLC38A12 SLC38A6 SLC38A7 SLC3A2 SLC41A3 SLC49A3 SLC4A3 SLC52A2 SLC61A1 SLC6A11 SLC6A14 SLC6A9 SLC7A1 SLC7A4 SLC7A7 SLC8A1 SLC8A2 SLC9A1 SLC9A5 SLCO2A1 SLIRP SLIT2 SMAD2 SMAGP SMARCA5 SMARCD1 SMARCE1 SMC1A SMC4 SMCO4 SMG9 SMS SMU1 SMUG1 SMURF1 SMURF2 SNAI1 SNAI2 SNAPC1 SNAPC5 SND1 SNRNP200 SNRNP25 SNRNP27 SNRPA SNRPB SNRPC SNRPE SNRPN SNTB2 SNU13 SNUPN SNW1 SNX17 SNX27 SNX6 SNX7 SOAT1 SOCS2 SOD1 SOD3 SOS1 SOX13 SOX18 SOX21 SP1 SP110 SP4 SPATA2 SPATA2L SPCS1 SPDEF SPDL1 SPG21 SPHK1 SPIDR SPIN1 SPOCK1 SPOCK3 SPON1 SPON2 SPR SPRR1A SPRR1B SPRYD7 SPTBN5 SQSTM1 SRBD1 SRCAP SREK1IP1 SRGAP3 SRM SRP54 SRP72 SRPRB SRSF3 SRSF7 SSB SSNA1 SSR1 SSR2 SSRP1 SSX2IP ST14 ST3GAL2 ST8SIA3 STAG1 STAMBP STARD7 STAT2 STEAP1 STEAP1B STK24 STK25 STMN1 STMN3 STOML2 STON1 STRN STT3A STX10 STX12 STX1A STX4 STXBP1 SUCO SULT2B1 SULT4A1 SUN2 SUPV3L1 SURF2 SUV39H1 SUV39H2 SYNCRIP SYNGR2 SYT5 SZRD1 TACC3 TADA3 TAF10 TAF5L TAGLN3 TAL1 TAS2R16 TASOR TAX1BP1 TBC1D4 TBC1D5 TBC1D9 TBCB TBCC TBCCD1 TBK1 TBP TBR1 TBX5 TCAF1 TCEA2 TCEAL4 TCERG1 TCIM TCIRG1 TCN2 TCOF1 TDG TDP2 TEAD3 TEDC2 TEFM TENT5A TENT5C TERT TESK1 TESK2 TFB1M TFDP1 TFEC TFG TFPI TGFB1 TGM2 TGM3 THADA THAP11 THAP3 THBS2 THBS3 THEMIS2 THNSL1 THOC5 THOC6 TIE1 TIMELESS TIMM13 TIMM17A TIMM50 TIMM8A TIMM8B TIMM9 TIMP1 TIPIN TJP3 TKT TLCD3A TLE1 TLE3 TM6SF1 TM9SF3 TM9SF4 TMBIM4 TMBIM6 TMC5 TMCC2 TMCO1 TMCO6 TMED2 TMED3 TMED9 TMEFF1 TMEM100 TMEM106C TMEM109 TMEM11 TMEM123 TMEM126B TMEM134 TMEM135 TMEM147 TMEM184C TMEM208 TMEM254 TMEM35A TMEM39A TMEM50A TMEM59 TMEM62 TMEM97 TMPRSS3 TMSB10 TMT1A TMX1 TNFAIP2 TNFRSF10B TNFRSF11B TNFRSF1A TNFSF15 TNIP1 TNKS TNMD TNN TNNC1 TNNT1 TNPO1 TNS2 TNS3 TNS4 TOB2 TOM1L1 TOMM34 TOMM70 TOP2A TP53AIP1 TP53BP1 TP53BP2 TP63 TP73 TPD52 TPI1 TPM4 TPPP3 TPT1 TPX2 TRADD TRAF6 TRAIP TRAM2 TRAP1 TRAPPC13 TRAPPC3 TRAPPC4 TREM2 TREX2 TRIM2 TRIM21 TRIM22 TRIM26 TRIM28 TRIM29 TRIM36 TRIM37 TRIM45 TRIM46 TRIM68 TRIP10 TRIP12 TRO TRPC6 TRPM1 TRPS1 TSEN2 TSKS TSKU TSLIG3A TSNAX TSNAXIP1 TSPAN12 TSPAN13 TSPAN2 TSPAN31 TSPAN4 TSPAN6 TSPOAP1 TSR1 TSR2 TTC22 TTC31 TTC9 TTLL1 TUBA1A TUBA1B TUBA4A TUBA4B TUBB TUBB3 TUBB6 TUBG1 TUBGCP4 TULP3 TUSC2 TVP23B TWF2 TWIST1 TXLNA TXLNG TXNRD1 TYMP TYMS TYROBP U2AF2 U2SURP UAP1 UBA5 UBE2C UBE2D3 UBE2E1 UBE2G1 UBE2I UBE2L6 UBE2M UBE2N UBE2S UBE2V2 UBE2W UBE2Z UBN1 UBXN4 UBXN6 UGCG UGGT2 ULK1 UNC119 UNC119B UNC93A UPF3B UQCR10 UQCRC2 UQCRFS1 UQCRH URB2 URM1 USP11 USP12 USP16 USP22 USP24 USP33 USP39 USP47 USP5 USP8 UST UTP11 UTP14A UTP18 UTP20 UTP25 UTP3 VAC14 VAMP4 VAPA VASH1 VAV1 VDAC1 VDAC2 VEGFA VGLL3 VGLL4 VHL VKORC1 VOPP1 VPS11 VPS13D VPS39 VPS52 VRK1 WASHC5 WASL WDR12 WDR13 WDR18 WDR26 WDR3 WDR4 WDR43 WDR44 WDR70 WDTC1 WEE1 WFS1 WIPF1 WIPF2 WIZ WNT5A WNT6 WNT7A WWC3 WWTR1 XBP1 XCL1 XDH XPNPEP1 XPNPEP2 XPOT XRCC5 YBX1 YPEL5 YTHDF2 YTHDF3 YWHAE YWHAH YY1 ZBED1 ZBED2 ZBTB1 ZBTB14 ZC2HC1A ZC3H12A ZC3H13 ZC3H7B ZCCHC24 ZCCHC4 ZCWPW1 ZDHHC18 ZDHHC24 ZDHHC6 ZFP2 ZFP36 ZFP36L1 ZFP37 ZFR2 ZFYVE26 ZKSCAN4 ZMIZ1 ZMPSTE24 ZNF117 ZNF12 ZNF132 ZNF142 ZNF146 ZNF154 ZNF16 ZNF174 ZNF200 ZNF202 ZNF219 ZNF234 ZNF235 ZNF253 ZNF254 ZNF280B ZNF302 ZNF304 ZNF331 ZNF334 ZNF391 ZNF395 ZNF442 ZNF446 ZNF451 ZNF460 ZNF518A ZNF550 ZNF562 ZNF629 ZNF672 ZNF696 ZNF7 ZNF711 ZNF750 ZNF764 ZNF79 ZNF804A ZNF93 ZPR1 ZSWIM8 ZWILCH ZWINT ZXDC
